Source: Rummagene, which extracts columns of genes from supplementary tables. Genes are given as human symbols even where the study used another organism, and not in the table's order.

Genes (12): F7, ATP5PF, CLIC1, F5, MSH5, F9, BAG6, F3, F8, PRB3, C6orf47, GPANK1
Column: 41598_2024_67545_MOESM1_ESM.pdf-4-Core_ID

Genes (5): ATP5PF, F10, F9, F8, F7
Column: 41598_2024_67545_MOESM1_ESM.pdf-7-Core_ID

Paper: PMC11254934
